Paper: PMC10811589
Gene lists read by software from the paper's tables and supplementary files (Rummagene). Names were converted to human gene symbols, whatever the organism studied; row order is not kept.

Column: jamaoncol-e236287-s001.pdf-1-Gene
Genes (34): MSH2 ABRAXAS1 XRCC2 STK11 BRCA1 MRE11 NF1 BABAM2 AKT1 RECQL CHEK2 FANCM BRCA2 EPCAM MLH1 BARD1 TP53 RAD51C GEN1 FANCC BRIP1 ATM RINT1 MUTYH NBN RAD51D PIK3CA MEN1 CDH1 RAD50 MSH6 PTEN PMS2 PALB2

Column: jamaoncol-e236287-s001.pdf-4-Unnamed_0
Genes (5): PALB2 BRCA1 BRCA2 CHEK2 ATM
